Paper: PMC8774242
Gene lists read by software from the paper's tables and supplementary files (Rummagene). Names were converted to human gene symbols, whatever the organism studied; row order is not kept.

Column: cancers-14-00332.nxml--m
Caption: m6A expression in the development, progression, and recurrence of different types of hematologic malignancies (**Table 1**)  The functional roles of RNA m6A methylation modification in various types of hematologic malignanciesWriters/ErasersMETTL3/METTL14ALKBH5YTHDC1YTHDF2YBX1/IGF2BPsMETTL3METTL14WTAPFTOm6A regulatorsHNRNPA2B1
Genes (8): HNRNPA2B1, WTAP, ALKBH5, METTL14, METTL3, YTHDC1, YTHDF2, FTO
